Paper: PMC4617619
Source: Rummagene, which extracts columns of genes from supplementary tables. Genes are given as human symbols even where the study used another organism, and not in the table's order.

Column: v1.xml-Table_I-Gene
Genes (6): EBI3, GAPDH, IL12A, IL12B, IL23A, IL27
